Paper: PMC8598065
Source: Rummagene, which extracts columns of genes from supplementary tables. Genes are given as human symbols even where the study used another organism, and not in the table's order.

Column: pone.0260135.s001.xlsx-F532_Median-top_40-Name
Caption: Protein microarray (HuProt human protein microarray version 2).(XLSX)  Click here for additional data file
Genes (25): GADD45G, GSTA2, H1-6, KRT79, MAX, MEIOC, MTERF3, NDP, NDUFB8, OR7D2, PC, PCP4L1, PFKFB1, PRDX3, PRRX1, PSMB2, RASAL1, TDP1, TLX2, TMEM41A, UBE2H, ZBTB21, ZNF431, ZSCAN12, ZSCAN31
